Paper: PMC6023870
Source: Rummagene, which extracts columns of genes from supplementary tables. Genes are given as human symbols even where the study used another organism, and not in the table's order.

Column: 41467_2018_4931_MOESM6_ESM.xlsx-Sheet1-Unnamed_1
Caption: Within the **3**  Supplementary Data 3
Genes (1759): NUBP1, TSPAN14, MRPL28, SLC2A13, UBR3, FOXF2, RBM19, CLPX, EPN2, NFATC1, ZFPM1, RPP14, KCNC1, TMEM92, ST6GALNAC5, IGFL4, SLC9A8, RXYLT1, PPP1R9B, CWH43, TCOF1, COQ8A, YIPF6, CAPN11, THBS1, MYOCD, CACTIN, KLHL3, MYO10, TMEM65, TSC22D1, ANKRD6, NRCAM, RANBP3L, TCP10L, COLQ, COL19A1, PLSCR4, ASCC2, KIF14, HDAC9, RASL11B, ZFP1, PPIG, LYPD6, HEG1, B3GALNT2, GLI2, PRSS51, LHFPL1, ZNF846, TULP1, SMAP2, SLC22A8, CCL17, ABCB5, MB, SUCO, SFMBT2, TBC1D4, TRPC7, ADAM10, HLA-DOB, MRPS23, ZFP37, OR13D1, HIVEP2, TLL1, SEMA3E, PREB, KAT6B, SYT4, SORCS1, GAPT, GRIA1, SMNDC1, AFG3L2, CHRNA1, ISM1, ABCC1, TSPAN17, NDUFAF4, CDH20, PROX1, PRDX6, KLF13, PTPRS, MRGPRX2, ZBP1, MED10, OR1G1, NPL, MICAL2, NPTN, GPC1, LRCH1, PDZD2, CSTPP1, MYBL1, ARPC1A, IMPA2, LEFTY1, ADCY8, POLB, EYA3, ZNF669, MRTFA, RBM4B, RHOB, GOLGA1, MLLT10, ORC5, ARID5B, SLC24A5, GALNT17, SATL1, DACT1, MAP1LC3A, TSLP, PTPRG, DHRS7B, FAM204A, FOXF1, AGAP1, MUSK, FFAR1, CFTR, CENPH, MERTK, ADRA1D, FAM168A, SKI, ZNF703, GTF2IRD1, MAT2A, LIX1, PROSER2, CNEP1R1, CSMD3, CCKAR, NFASC, PCDHGB6, GTF2A1, GARRE1, CLSTN2, RPF1, YTHDC2, INPP4B, GABRQ, SPSB4, ROCK2, SLIT1, TIMP3, IRX3, TADA1, NFATC2, ETV2, SSPN, POLM, PPP2R5C, CCDC32, CLIP2, ASIC2, KRT33B, CALHM4, KLHL24, TXN2, WNT4, TGFA, CCDC68, CEP70, PNPLA4, PAIP1, SCNN1G, SPINK14, NONO, TEAD1, PPL, AKR1E2, INTS4, PICK1, ZNF354A, NALF1, ERFE, ATRNL1, LRRC31, GAB2, RDH12, DUSP7, ZEB2, RNASE10, GMCL1, TANC1, AP4E1, TMTC4, GIMAP1, AQP6, MSMO1, CRB2, TRPC4, CD47, TRIB1, GPRC5B, STC1, PCSK2, DGKI, SOST, CYP26A1, TENT5A, LRIG1, CNTLN, RAI1, NLRP1, PRDM16, PXK, SCRN2, TAF5, ACSS1, NIPSNAP3A, TPD52, SEC61G, FRS2, VSX2, PRKCE, PWWP2B, PGRMC2, HSPA13, CMIP, ENTREP1, REPS1, ZNF148, LYRM2, SIX2, BBS10, MED13L, MAP2K3, PPFIBP1, DAPK2, IGDCC3, KCNJ15, KCNK9, ZNF774, WIF1, CBFB, SOX4, TGFBR2, CECR2, TMEM247, ANOS1, GPCPD1, DPYSL5, OCSTAMP, CDKN2D, CYB561, DDX46, MROH9, SCARA5, ARRDC4, NKX6-1, FGF8, DMKN, HCN4, CEP162, ABL1, RNASE11, ENAH, TOR1AIP2, INSL6, SNX14, PRDM11, CCN1, ITGA2B, EVA1C, HTR1A, RBFOX1, GLUL, RNF152, BARX2, F12, S100G, LGMN, CEP83, FMNL2, PID1, SNX18, PLCL1, C6orf62, ZBBX, SPRY1, ZNF704, IDNK, CUX2, STAB1, TNR, APC, DOK6, ZCCHC24, PDGFRA, FDX1, GPR137B, PRKAG1, RALGPS1, FAM131C, PCDH9, ZNF671, PADI2, ELAVL1, SH3KBP1, NAA25, BCAT2, TMEM132D, R3HDM1, AAAS, GPHN, OR5I1, NAPG, ANGPTL3, PHF21A, EBF3, SLIT2, PHYKPL, SDC1, ARHGAP10, TACR1, CENPE, COL25A1, RASL10B, PHGDH, RFLNA, IFNLR1, FBL, GUCA1B, LRRN3, UCP1, PDE12, FRMD5, CGNL1, MOB2, CALCRL, GDF7, TSEN2, GJA1, IGSF8, LAD1, PREP, ZNF24, COL28A1, RORA, MFSD2B, OR4C5, PRSS35, CCDC152, RRM2, KCNA2, PDS5A, RHBDD2, OR4K5, KLF9, TTYH3, CRPPA, RALA, CCAR1, CH25H, ACSL3, OTUD4, INHBE, OPTC, ERICH6B, MITF, NBL1, CHSY1, OSBPL3, CBLN2, RAD54L, SPRED2, BMP6, LYSMD4, GDF3, SSX2IP, B3GALT2, SDAD1, CSTF2T, PSMD4, CADPS, AMMECR1, SPATS2, PARM1, MARK2, KCND2, SNX24, KCNS1, MMAA, GREM2, CHN1, TCF3, CD2, SMU1, OR2S2, IL19, RAB32, LIMCH1, INPP5A, NSD1, RHOD, SLC25A48, TRPM5, TNS3, CUX1, TBX3, SGSM3, ADCY2, CX3CR1, APEH, UBLCP1, TSPAN18, BTBD2, OR2V2, PHAF1, CDAN1, FCGR2A, ZSCAN9, APOE, GRID1, PLAAT5, ACSM6, AP1M1, DAAM1, GPR37, GIMAP8, ZNF217, SMCO4, DDX55, ZFYVE9, NCOR1, TCAF1, LMO4, RBM24, PAG1, TRMU, SSBP3, GFRA1, FHL1, HGFAC, FOXP2, GSC, FCHSD2, KCNMA1, L3MBTL4, CCDC73, ALCAM, RGS4, TNRC6C, USP48, MAN1C1, PPARA, CTTNBP2, ULK2, TRPM1, HNRNPUL1, SIRT1, ACOX2, LETMD1, SVOPL, TBX1, GYS2, SEMA4A, FAM184A, XKR3, COL4A5, TTC39B, TBX18, CNTN5, PTPRE, ARL8B, PLXDC2, TESK2, NTS, GATAD2B, RSL24D1, FNDC9, FLRT1, PRICKLE1, POPDC3, GPRIN3, LIPG, IRF1, ZNRF3, PTPN4, CACNA1I, C3orf70, FNDC5, DYNC1H1, SLC9B1, CNTNAP4, CDH6, ITGB3, UBE4B, NAA40, STOX2, NECAP2, RHOT1, ATOSB, RHOG, ABLIM3, TSHR, PITX2, ART5, IQGAP1, GSG1L, POPDC2, LMOD1, SRSF5, CXXC4, PTPRJ, ADD1, CCL16, IL26, DHX58, NCOA1, PSMA5, EIF1B, PCP4, ADAMTS15, NTNG2, FJX1, ELP3, ADCY4, CC2D1B, GABBR2, IGF1, NXN, PAM, DMAP1, ADAD2, MAGEF1, MLLT3, POLQ, SLITRK2, LTF, HTRA3, RNF222, CDH4, EIF2D, SNX19, MOB3B, RAB27A, UGP2, SPATA25, SPMIP7, BCAR1, PDCD5, DRC11, SELENON, EREG, IHH, MYLK2, HSPB8, CTNND1, CTNNAL1, TRA2B, ZDHHC2, FBXO33, PRDX4, SEMA3D, PPP6R3, CAMK1G, OLFML3, SULT2B1, LCE3D, FGF18, PDSS2, VPS45, PSD4, CAVIN3, LCA5, SLC9A4, SLC25A3, WNK1, RFESD, COL12A1, CDK2AP1, XKR7, ZKSCAN8, CPAMD8, SERTAD2, PER1, CENPF, ERICH5, ILDR2, FAM177B, CCK, POLR3B, CALB2, PPT1, NTRK2, FZD5, ZNF428, CSGALNACT1, PIWIL1, SPATA19, SPOCK1, ITGA8, CPOX, ISL2, FOS, SLC12A7, FAM53B, CLU, CNTNAP2, HMCN2, RRBP1, CACNG3, UST, TNFRSF21, POLG2, AP2S1, CCDC198, FOXI1, CHRM4, PLEKHS1, HS3ST6, LMOD3, TBC1D23, PIGT, TXNRD1, HMX3, BIN3, ARF6, PCDH8, GOPC, PTPRM, SHTN1, THAP1, ETS1, PLXNA2, ZNF684, WDR17, EPHA3, VWA5A, ATP11A, VPS41, DRD1, ARMC5, PKP2, SPR, CST11, B4GALNT3, CNTN6, MEF2A, LRRC4C, DCLK2, GRM1, TIMM10, GBE1, PCLO, NHSL3, BMPER, ZNF469, IREB2, GEM, COL23A1, RPRM, ADRA1B, PPP4R4, MSMB, HTR1B, RNF7, ETS2, PCF11, UVSSA, ZC2HC1A, CST9, RPS6KL1, HTR7, EPAS1, C1orf105, ATP2B4, PDE2A, SPRY2, SRD5A3, NCAPG2, MFN2, LURAP1L, MSL3, PPIH, POP4, PGAP4, CALM1, ZDHHC7, LRRC59, GPC6, ZNF639, MYO5B, HTR2A, ERBB3, BEST1, FAM177A1, ANAPC4, ACTB, SLC17A5, ZNF575, SLC25A51, GADD45A, KMT2D, TBC1D8B, KLF7, CCDC200, UBA5, OR4C6, PIK3R1, UTP3, GHRHR, CORIN, HAS3, ZNF155, PRRG3, GPR65, SLC25A39, DLG1, TP53I11, TRIM69, MEGF8, ATP11C, TEX2, PCSK6, BCL2A1, PSMB7, ZMIZ2, WFIKKN2, NCOA2, CNNM4, FTL, CDKN1B, THBD, FARP1, WIPI1, HSD11B1, YDJC, S100A11, NAP1L1, SAMD5, KRT20, RHAG, GUCY2F, TTBK2, DDX50, BLTP2, FAM43A, CTRC, RFC3, ZNF608, LHFPL7, ETV5, GLIS3, FREM2, CDH10, RPP25L, AGO2, CHP2, CLK3, TNIK, PTAFR, CCNA1, C5orf47, GDPD5, PUM1, FCRL6, POU1F1, CASQ2, NKAIN2, RIPK4, BMX, FBXO32, ONECUT1, CRBN, CLEC20A, CXorf38, TNS1, SLC35G1, PINK1, POU4F1, BMP5, PDZK1, RBX1, BCHE, SLC4A4, TRPC3, KCNS3, ST8SIA3, MESD, FST, KCNIP2, PRIMA1, ZSWIM2, ZNF491, ZNF438, MAF, RYBP, PRMT3, VPS35L, EID2, MLXIP, SPON1, PRMT2IP, CDH11, MCCC2, PNOC, ABCG2, REG3G, SYT10, LRRC66, P2RY14, FIBIN, SLC7A14, HCN1, NAP1L5, BCLAF1, MRPS28, FOXD2, CEP135, B3GNT9, WNT7A, RESF1, TMEFF2, WDR88, KLHL38, FAT4, LYZL4, TIAM2, C18orf21, FSD2, ZPLD1, ZNF777, CHD7, CCER1, FICD, ZSCAN25, VPS50, TCF4, ABCB10, CARM1, IVL, PRM2, GNAI2, GNAI1, C1orf216, ETV6, TPM1, CTR9, AHCTF1, FAN1, SMAD7, MKRN2OS, ST8SIA2, TESPA1, ACAT2, SNTG1, CFL2, TBPL2, LRRCC1, ROR1, CASTOR1, ADCY5, EPB41L4B, PTPRK, ACP3, MANF, DPF3, COL6A3, ZNF783, GCNT2, LDB3, SLC18B1, CD200R1, MEGF6, CEMIP2, PAPOLG, SIM1, PDIK1L, COMP, BPGM, GPR142, CACNA1E, KCNQ3, OXGR1, PIAS1, RPL5, GAREM1, SPDYE4, CCN4, BPIFB4, NXPH1, LPIN3, CSNK1A1L, SRSF4, ENOX2, TXK, PIK3C2B, RXFP2, TM7SF3, ETV1, DUSP6, MB21D2, RIOX2, SLC16A11, RPN1, FPGS, MMADHC, NDST4, IGSF10, STK32B, GARIN6, FAM20A, SALL1, GAS1, DNTT, GUCY1A2, KLF14, FRAS1, MAP2, FOXA1, PIMREG, CRYBG3, AHSG, REEP4, MSL1, SCAF8, NR4A2, SSBP2, NFKB2, PYGB, NFAM1, ADORA2A, PCDH20, CHML, RTN4R, ZNF804A, DTWD2, KHDRBS2, CXCR6, ARHGAP31, IFRD1, POC5, F3, TMEM130, SDC3, SIRPA, ANKRD46, INSYN2B, PROM2, DNAAF2, ARRDC3, CD1D, TMED7, KBTBD2, CYP20A1, EFCAB14, C1QL1, IGFBP3, TG, LMX1A, THAP6, DZIP1, LTO1, SERPINB13, TCF7L1, ARL14EP, LOXHD1, SKOR2, C3orf49, IFT81, FAM3C, OR51L1, SLC10A1, ZNF397, HIVEP1, ASB4, SFTPA2, SCUBE2, FZD2, DIPK2A, SEC24D, CTNNB1, TEX19, ITGB5, SORT1, KIRREL1, TDRD7, EXT1, XYLB, AHNAK, TBCK, GRIN2C, SPC24, MTERF1, CLEC3A, PSD2, ATP6V1H, DNMBP, BMP15, MARVELD2, PEX2, NTPCR, CHCHD6, MYOZ2, TRIM61, CYSTM1, GAB4, PAQR3, CDCA4, JPH2, CEP20, MICU2, HMCN1, TBC1D2, CEMIP, KCTD15, DEFB118, NINL, LAMA2, CACNA2D1, SHMT1, CEACAM18, MS4A6E, CARMIL2, ARHGAP24, NR2E3, GHRH, VRK2, CAVIN4, OR1K1, RTTN, GPR132, SCN5A, NRBP2, NRN1, WNT6, TSPAN1, ARL2BP, ITM2C, SPTLC2, VAV2, PTBP3, DPY19L4, CD79A, FAM171A1, KIF26B, MBL2, EPHB2, EN1, STX11, CLEC12B, ITPK1, LUZP1, MYH6, SULT4A1, IGF2BP2, GLRA2, ICE1, CCR7, DHX30, ERCC3, SHH, GPR32, TMEM260, SVIP, LAMB2, MPZL1, BRINP1, FAM194C, RMDN2, TRAP1, ELMO1, PPP1R1A, SCG3, NPY4R, CNGA2, ERCC6L, KCNJ2, LAMB1, PAMR1, NHS, RFX8, TOR3A, ZFAND5, FNDC3B, KLHDC10, CDH13, CLVS2, RBMS1, SPRED1, EXOC7, COTL1, CELA1, TSPAN12, PROK2, KIAA0232, C1orf115, PPP1R14C, GPR18, CALCB, PTPN18, MAN2A1, MOK, SPATS2L, TCTN3, CDH7, RPS14, CRISPLD1, ATP2B2, PAX2, PLPP1, ARL5C, KCNC3, ADCY9, RPL7L1, RCL1, TMEM242, RXRG, BAZ1B, OLFM2, TMEM230, COMMD9, OR13A1, DAPK1, RIPOR1, SLITRK6, BCAS4, CMC1, CD55, CALCR, NOC3L, CDK17, BCL9, DNMT3A, MCCC1, NECAB2, FOXB1, RUNX1, KLHDC9, CCSER1, SELENOH, COL11A1, ID3, ETFBKMT, SLC32A1, PSMC3IP, ADAMTS6, DENND5A, SMAD6, TMEM200C, MRAS, CLCA2, STRN, EPHB3, TMEM255A, SAMD4A, MTM1, PACSIN2, FLNB, LEMD2, PLRG1, ZFPM2, HPRT1, NCK2, PDE5A, THEM4, SORBS1, NRP1, HS3ST3A1, PRAG1, ASB13, PRR5, BEX3, SEMA5B, KCNH3, AAR2, DDX60, KCNJ12, GALNT10, BIRC2, CTHRC1, SVIL, ROR2, FGF16, HMGCS1, MS4A6A, CACHD1, DDX39A, YAP1, SFRP5, ADGRB2, DAPP1, CAMK2G, CLBA1, MAN2C1, LAMA5, E2F3, HS6ST3, TRAK1, KCNN4, RAD18, NLGN1, CPA4, SPATA7, ZNF710, ABLIM1, LGSN, PRKAG3, NRXN2, CCDC34, ARK2N, DUSP10, LTA4H, RAB3GAP2, CDO1, ADAMTS9, KLF6, MFAP3L, ECHDC3, GGT6, RBMXL2, MAGI1, IRF2BPL, NAB1, RNASE9, AUH, LLGL1, INTS8, PCDH18, PLEKHG1, XPNPEP1, PAPPA, GRAMD2B, HTATIP2, ZFP41, ITGAV, LRTM2, VPS18, STT3B, GHR, PTGER4, PXN, RAB28, AARD, SLC26A8, GXYLT1, SLC7A8, DCAF1, ZNF227, STMP1, ADAM11, ANXA4, NEU2, ADRA2A, NRG1, TGOLN2, P3H1, NEO1, RCAN1, LACTBL1, RFTN1, SACK1F, NAPEPLD, DLC1, GRIN2A, CDK18, CEACAM21, ABHD10, EFHC1, CKAP2L, CMTM6, PRR9, OTP, NOS2, PRDM1, GALNT13, SLC44A5, ELMO2, PLD4, LHFPL6, MND1, ZBTB39, SLC41A1, IRS2, PSPC1, MAP1B, SGPP2, ALDH1A1, PLN, DYNLRB1, HSD17B2, OR2H2, DLGAP1, NTN1, PLXNC1, CREB5, TCF7, TOGARAM2, MLKL, PRSS23, FLRT3, VEPH1, TIPE2, HLA-DRA, KLF10, CEBPE, RBMS3, CASD1, HMGA2, RHO, STAMBP, CRTAP, ATL2, DDRGK1, TMEM216, NTF3, FAM78A, BOD1, NXPE3, TMEM106A, ENGASE, VSNL1, ADAM12, GABRA5, CEBPB, BARHL2, THSD7A, SLC45A1, GBP6, CES5A, YWHAE, YIF1B, EOMES, PTK2, CDK5R1, STYK1, ATP1A1, CCDC28B, XIRP1, MAP3K5, DLK2, GRIN3A, RNF180, NDUFB4, DPY19L1, CRYGN, SIK2, SDHAF4, PYGL, CAMK2N1, FYN, C16orf78, NAPA, TTC36, CLCN5, TSPAN16, TMEM164, ERLN, MYB, NEK5, TEX47, FOXB2, NCAM2, PIK3C2G, LRCH2, ACCSL, TASOR2, TFAP2B, MRPS33, CDC25A, NHLRC1, MESP1, ABT1, HERC4, RASGEF1B, TCEAL3, OLFM1, MMP15, UBALD2, CEACAM19, GSN, DOK2, PLK2, SST, MYO1H, GATA2, ZNF396, HABP4, RND3, MRPL33, SEH1L, MYOC, C6, SOWAHD, HTR3B, PLXNB1, CYB5B, RAMP1, FEM1C, SLC10A6, DDX27, CXCL8, RGMA, DNAJC10, PCDH19, ABI1, GRM8, B3GAT2, DAGLA, OR4E2, GLI3, TMTC2, HUNK, GPR119, KCNK17, INPP5F, TAS2R38, BCL2L1, B3GNT2, PLEKHG5, PPP1R3C, CRYL1, LBR, NIPA2, EEF1AKMT1, ATOSA, EIF3G, ITGA9, LMTK2, GP2, TGM2, ANKRD35, COL27A1, OR56A1, CADM1, ACTC1, C7orf33, FGFR2, FGL1, EED, ARHGAP42, PFKFB3, SH2B2, ARAP3, CDADC1, STRIP2, ETNK2, GUCY1A1, OSR1, ANKRD60, EPHA6, ADAMTSL3, SH3GL3, PALLD, CREBBP, EHBP1, LONRF1, ARX, PRKACG, ANXA3, GPR22, ASB5, PSMB4, RYR2, NNMT, TSPAN9, KLHDC8A, INSM1, PTCH1, KCNQ5, PGM2, PHACTR3, GTF2I, FUT8, RAPGEF2, UBAC1, SUSD6, CFAP46, CHD8, WDR33, NUAK1, ACTR2, FBXL7, POMP, TEX13B, ERBB4, GATAD1, RBBP7, PIGV, OSR2, MTHFD2L, APBA2, AGBL3, NELL2, PODN, NUMB, PKIG, TRIM24, SFRP1, SMAD3, MAST4, WLS, C19orf12, BCL2, ESS2, WNK2, GDF10, ABTB2, NRP2, PYROXD2, VTA1, CCNJL, KIF3C, SKIL, CCDC112, NOL6, GSDME, CEP120, GTF2F2, OPN5, EPHB6, IL1RAP, JADE2, LAMC1, MIEN1, RPE, PRKCA, CSK, HDDC3, HS3ST1, CHRNA2, FYB2, SPTB, EDNRA, CAVIN1, NEDD4L, FAM135B, DEFB123, PERP, GSE1, ZNF266, TCP11, CLUL1, RARS1, UBE2E2, SH3PXD2A, PTPRQ, ARHGAP22, CDC42EP2, TAS2R9, ZNF223, TAFA5, ZNF521, DCK, MGAT5, OXNAD1, COX20, VEGFC, CHEK1, CDS1, IGF1R, CXCL12, SCN2A, PRDM12, GALC, DLAT, ARMC2, RSPO2, FAM20B, COL13A1, MTCH1, STXBP6, ANTXR1, SYT13, ANGPT1, NOD1, TRAFD1, PDE10A, GSTK1, ALG14, CCDC149, FZD3, VWA3A, CCDC6, PSMD12, SNRNP70, SYT7, CNTRL, ERN1, GJC1, PADI3, JADE1, EXOG, BMP3, TRIO, NR3C1, EMILIN2, EYA4, SEMA3C, HLA-DQA2, DPT, ELOVL3, EPOP, CACYBP, ITGB1, CDC42EP3, EML1, TMPRSS11D, HSPA9, CDH23, TMC6, RNF6, SHISAL1, VGLL2, TMEM100, LMBR1L, PHYHIPL, CXXC5, PRR16, SLC12A6, STON2, DNAJC8, HNMT, GDF6, FHOD3, SEMA4B, ZNF501, MFGE8, TRIB2, SRRM4, WIPF2, DEUP1, HKDC1, MCTP1, EFNA5, HYCC1, USP9X, PKIA, EPHA7, CCDC182, ASAP2, EXT2, SRRM3, CAB39, SNRNP48, KLHDC2, BRSK1, SNAI2, ITGA4, PPP1CB, MXRA7, FZD1, PROCA1, ACBD6, PELI2, XKR6, CDKL4, DIP2B, SLC26A2, GPSM2, TBC1D7, MYO7A, CENPM, RSPO3, RGS3, C4BPA, FAM168B, PITPNM2, CCL1, APBB2, PI15, FRMD3, OSBPL7, GOLM2, CERS6, GATAD2A, LRRFIP1, CXADR, MAML3, PACC1, PIGL, OR10A7, ZNF644, PKDCC, RPS6KA1, ZKSCAN1, STK17A, CNP, ASTN2, ZNF462, BDNF, YPEL1, CYP24A1, SLCO3A1, SDIM1, PPP1R11, NCF4, ATP2C2, SCAI, KCNB1, LTBP2, MDGA2, SPPL3, ACTN4, HTR1E, SLC7A2, CDH8, TMSB4X, ZBTB18, RAPGEF1, C1orf52, PRIM2, DPP10, TRIM2, RXFP3, KCNK3, PPARD, POU3F2, SAMSN1, MYLIP, GALNT14, ADGRL2, LDB2, U2AF1, ARFGEF2, WNT5B, MAP3K1, CDC7, ASAP1, PAX1, CDC42BPG, PAK4, KCNJ8, EBF2, UTP6, PROK1, RAB29, MATN3, EPC2, GADD45G, PIM1, MED12L, SZT2, EXOC3L2, MELK, TBL1X, GNAQ, DMRT1, KLHDC4, OR10P1, MFHAS1, CLIC4, SLC36A1, MINAR1, YPEL2, TRIM45, CD5, GNPDA1

Column: 41467_2018_4931_MOESM7_ESM.xlsx-Sheet1-Unnamed_6
Caption: associated with CRD were interacting with promoters of known heart rate-associated genes27 such as CCDC1**4**  Supplementary Data 4
Genes (5): HCN4, CCDC141, GJA1, SLC35F1, MYH6
